Paper: PMC6928122
Gene lists read by software from the paper's tables and supplementary files (Rummagene). Names were converted to human gene symbols, whatever the organism studied; row order is not kept.

Column: fnins-13-01357.nxml--Primary_antibody
Caption: 5% nonfat milk in TBST (pH 7.4). The membranes were incubated with primary antibodies (**Table 2**)  Primary antibodyCACN2D1CACN2D2CCL5GABRB3CACNB2GluA1GluA2ActinAnti-rabbit IgG (H + L)
Genes (5): CACNB2, CCL5, GABRB3, GRIA1, GRIA2
